Paper: PMC7279491
Gene lists read by software from the paper's tables and supplementary files (Rummagene). Names were converted to human gene symbols, whatever the organism studied; row order is not kept.

Column: ijms-21-03726.nxml--Receptor_Name
Caption: receptors, promoting caspase-dependent apoptotic cell death. To date, nine different receptors have been described (**Table 1**)  Death receptors and ligandsTNF-R1FasTRAIL-R1TRAIL-R2TRAIL-R3TRAIL-R4OsteoprotegerinEDARNGFR
Genes (7): TNFRSF10B TNFRSF10C TNFRSF10A NGFR TNFRSF1A TNFRSF10D EDAR
